Paper: PMC5317005
Gene lists read by software from the paper's tables and supplementary files (Rummagene). Names were converted to human gene symbols, whatever the organism studied; row order is not kept.

Column: srep42845.nxml--Gene_symbol
Caption: 20 nM. The Western blotting results for VEGFR2 protein in HUVECs (Fig. 4A and **Table 1**)  siRNAs used for screening BTBP that regulate VEGFR2KLHL5KLHL9KLHL20KLHL24RHOBTB1SPOPZBTB33KCTD20TNFAIP1
Genes (9): KLHL9, KLHL20, SPOP, TNFAIP1, KCTD20, ZBTB33, RHOBTB1, KLHL5, KLHL24
